Paper: PMC11817876
Source: Rummagene, which extracts columns of genes from supplementary tables. Genes are given as human symbols even where the study used another organism, and not in the table's order.

Column: 12890_2025_Article_3527.nxml-Table_2-Drug_target
Genes (9): APOB, APOC3, CETP, HMGCR, HP, LDLR, NPC1L1, PCSK9, PPARA

Column: 12890_2025_3527_MOESM1_ESM.xlsx-Supplementary_Table_2-Unnamed_1; 12890_2025_3527_MOESM1_ESM.xlsx-Supplementary_Table_3-Unnamed_1
Genes (5): ANGPTL3, APOB, APOC3, LDLR, PCSK9
